Paper: PMC6120632
Source: Rummagene, which extracts columns of genes from supplementary tables. Genes are given as human symbols even where the study used another organism, and not in the table's order.

Column: supp_gr.231183.117_Supplemental_Figures_Tables_Legends.docx-2-Gene
Caption: Supplemental Material
Genes (5): BSG, EXTL3, SLC35B2, TP53, WDR7

Column: supp_gr.231183.117_Supplemental_Figures_Tables_Legends.docx-4-Monoclonal_antibodies_1
Caption: Supplemental Material
Genes (12): BSG, CADM1, CD47, CD58, CD59, EFNB2, GYPA, IGF2R, ITGB1, PVR, SLC5A1, TNFSF9
